Paper: PMC3766266 (part 100 of 105)
Gene lists read by software from the paper's tables and supplementary files (Rummagene). Names were converted to human gene symbols, whatever the organism studied; row order is not kept.

Column: 1476-4598-12-70-S6.xlsx-c2_all_v3_1_symbols_7ARACNE_FAe-Unnamed_848
Genes (46): ATF5, BCAS3, BCAT2, BUB1, CCDC117, CHPF, CNN3, CYP27B1, DHRS4, DIAPH2, DNAJC6, DRAP1, FCER2, H4C16, HSPA14, KAT2B, KIF18B, KLHL4, MALT1, MAP4K4, MAST3, MCC, MCM10, MED16, MLC1, NRN1, NUDT21, OR6K2, OTUB2, PARK7, PDIK1L, PLPPR1, PRKN, PTPN21, RPL32, SH3GLB2, SUPT20H, TMPO, TNFRSF14, UBA7, UNC5A, VPS45, WSCD1, YLPM1, ZC3HAV1L, ZMYND8

Column: 1476-4598-12-70-S6.xlsx-c2_all_v3_1_symbols_7ARACNE_FAe-Unnamed_849
Genes (47): AIF1L, ARID3C, BID, CA2, CAV3, CITED2, CLEC4G, CLSTN1, CNPY2, CSF2RA, CSKMT, CTHRC1, ELAVL3, EPHA5, EPN3, FGD6, GDI2, GLUD2, HPCAL1, KRT9, LAMTOR5, LPCAT1, MCTS1, MSH6, MTDH, OR2G3, PIK3R2, PIMREG, RAD51AP1, RIPK2, RUSC1, SCTR, SECTM1, SERINC2, SIRT1, SNU13, STING1, TARBP2, TENM2, TF, THRA, TNFSF13B, TNRC6C, TRIM11, XPOT, XRCC6, ZBTB32

Column: 1476-4598-12-70-S6.xlsx-c2_all_v3_1_symbols_7ARACNE_FAe-Unnamed_850
Genes (46): ADAMTS10, AGPAT2, APTX, ARHGAP35, ATP1A3, CAPN3, CCRL2, CXCR6, DHX32, DNAAF1, DUSP14, ELOVL2, FADD, FAM120AOS, FOXN3, GDF15, GEN1, GLS, GRIK1, H2AC4, H3C14, IGBP1, IL17D, LMX1B, MED13, MIPOL1, NBN, OR2G2, PCBP1, PCMT1, PFKFB4, POLR1G, POMP, PPDPF, RFC4, RIN2, RRP15, RTP4, SPEG, STX8, THPO, TTK, USP18, VSTM2B, WDR76, WNT10B

Column: 1476-4598-12-70-S6.xlsx-c2_all_v3_1_symbols_7ARACNE_FAe-Unnamed_851
Genes (46): ACTL9, ACTR3, ANOS1, ARHGAP11A, CAPG, CDH4, CDK5RAP1, CIDEC, COL1A2, CYTIP, FGD2, FOXK1, GMPS, GRSF1, HS2ST1, HSPA1B, INSM2, KARS1, KIF1A, MED28, NAA10, NANOS1, OR2C3, PDCD5, POLD4, PRKAR1A, PRM2, RASSF5, RHEB, RPP14, SEC14L2, SLC13A3, SLC39A4, SMG9, SOCS2, SOD3, TIPRL, TMED3, TXLNA, UBE2J1, VIPAS39, XKR8, XRCC1, ZNF174, ZNF346, ZNF567

Column: 1476-4598-12-70-S6.xlsx-c2_all_v3_1_symbols_7ARACNE_FAe-Unnamed_852
Genes (46): ALPL, ATF6, BCKDHA, C2CD4C, CCDC172, CDX4, CKAP2, CRH, CYSTM1, DCUN1D5, DEGS1, EXT2, FBXO4, FXYD2, G3BP1, GMCL1, HIC1, HOXC8, HSF2BP, ICAM1, IGF2R, IMMT, LTBP4, MS4A1, MTFR1, MUC16, NFIA, NXPH2, OR5V1, PDZRN3, PFN2, PRC1, PTPRE, QDPR, RAD54L2, RAP1A, RBBP4, SACK1F, SLC5A6, SQSTM1, UGT1A3, VRK2, VXN, XPO5, YTHDC2, ZNF557

Column: 1476-4598-12-70-S6.xlsx-c2_all_v3_1_symbols_7ARACNE_FAe-Unnamed_853
Genes (46): ANKMY2, ASIC1, BRPF1, CDC16, COL5A3, DUS1L, ETFDH, FILIP1, GMNN, GPSM3, GRHL2, HERC1, ITPKB, KCTD4, KLHDC8A, KLHL28, MCIDAS, MGAT5, MORN2, MS4A2, NKPD1, NPC2, NPEPPS, NSD3, OR2B2, PDCD7, POGLUT3, POMT2, PPP2R2A, PSMA5, PTGER2, PTTG1, R3HDM1, RRP12, S100A11, SEC16A, SMAD2, SPG7, THOC6, TMSB15B, TSSC4, UBD, UPF3A, WDR26, WDR81, ZNF574

Column: 1476-4598-12-70-S6.xlsx-c2_all_v3_1_symbols_7ARACNE_FAe-Unnamed_854
Genes (45): ABT1, AGO2, AP4S1, AURKA, CCS, CD34, CDKN2D, DEF8, DPCD, FBXL8, FZD1, GLMP, GNAL, GPR17, HACD2, HADH, HTR1F, KIF14, MAOB, METTL6, NFIC, PITPNM1, PLSCR1, POU4F3, PPM1A, PRCP, PRRX2, PSMD7, PTPN2, RAB12, RCC1L, RGS1, SETDB1, SPINT2, SPON1, TAX1BP1, TKT, TLR2, TMEM164, TMEM87B, TOR4A, UBE2Z, XAGE2, YWHAE, ZNF222

Column: 1476-4598-12-70-S6.xlsx-c2_all_v3_1_symbols_7ARACNE_FAe-Unnamed_855
Genes (46): AP1S2, ARR3, ASB7, ASCL1, CDC14A, CHORDC1, CLN5, CNTN4, COL11A2, DCUN1D5, FAM241B, FZD4, GGPS1, HHAT, HIC1, KLHDC9, KTI12, MAPKAPK2, METAP1, MMP9, NDEL1, NDUFA11, NIPSNAP2, PARP4, PHGDH, PIK3CB, PRMT5, PSMD5, RGL3, RGS1, RMDN2, RPS14, SGSM3, SIPA1L1, SKP1, SUCLG2, SVOP, TBX2, TFPI, TGFB1, TNFRSF10B, VSTM4, ZIK1, ZNF275, ZNF284, ZSCAN9

Column: 1476-4598-12-70-S6.xlsx-c2_all_v3_1_symbols_7ARACNE_FAe-Unnamed_856
Genes (46): ABHD12, ADH1B, ALG5, AP1M1, BMP6, CALCA, CBFB, CCDC3, CD82, CDC42EP4, CRYBG2, CSRP1, DAPP1, DCTN6, ENDOG, EOLA1, EZH2, FZD6, GAGE2C, GTPBP1, HOXC12, ICMT, JARID2, MAP2K3, MICAL3, MT1X, NDUFS4, NLN, PBDC1, PDK1, RALGAPB, RECQL5, RPP21, RTBDN, RYR1, S100A9, SCTR, SNRPA1, TMEM126B, TMEM209, TPGS2, UCP3, VRK3, ZBTB33, ZNF224, ZNF354C

Column: 1476-4598-12-70-S6.xlsx-c2_all_v3_1_symbols_7ARACNE_FAe-Unnamed_857
Genes (45): ABCA8, ABCG4, ASAP3, ATP5PF, B4GALNT1, BCL10, BEND7, CA12, CIBAR1, CORO1A, COX16, EMC8, FOXRED1, FYN, FZD7, HACD4, HMBS, INPP1, KLC2, KLF1, LDLRAD4, LRP8, LSP1, METTL26, MPHOSPH9, MRPL3, MSH6, MSTO1, MTPAP, NAA50, NBPF12, NDUFB3, NEFL, NR2C2AP, PAN2, PFN1, PGM5, PITPNB, PMPCA, PTGES, SEC11A, SLC41A1, STAT1, TRDMT1, ZNF234

Column: 1476-4598-12-70-S6.xlsx-c2_all_v3_1_symbols_7ARACNE_FAe-Unnamed_858
Genes (44): ADM, APIP, ASPH, ATP2C1, CKLF, DAG1, DNAAF9, ECT2, FGD4, FH, FLT4, FZD8, H2AC8, HERC2, LSM2, LYL1, MARK1, MNX1, OTUD5, PBK, PLEKHA3, PPP2R5D, RBPJ, RGS16, RPA2, S100B, SBF1, SDC4, SERPINA1, SLC24A4, ST3GAL2, TAOK3, TIMM17A, TRAT1, TSC22D3, TSHZ1, TUBA1A, TUBA3D, UGCG, ZFTRAF1, ZMYM1, ZNF226, ZNF274, ZNG1A

Column: 1476-4598-12-70-S6.xlsx-c2_all_v3_1_symbols_7ARACNE_FAe-Unnamed_859
Genes (42): ABO, ACP7, ANXA4, ASCL1, BACH2, BLVRA, BRIX1, BTRC, CA6, CACNA1A, CEACAM19, CHSY3, CLP1, CPAP, CPE, EDN1, EEF1A2, FABP6, FGF3, FZD9, HDHD3, IFI16, KHSRP, MKRN1, MTHFD2L, NAGA, NDFIP1, PIK3C2A, PINK1, PLEKHB2, PMM2, RAB38, SEPTIN10, SLC35E4, SLC5A7, TBC1D5, TFDP1, TMEM230, TRHDE, UBE2H, WDR46, ZBTB16

Column: 1476-4598-12-70-S6.xlsx-c2_all_v3_1_symbols_7ARACNE_FAe-Unnamed_860
Genes (43): AAK1, AIFM2, ASPSCR1, ATP1A2, ATP2A1, ATP5IF1, BCAM, BDP1, BTF3L4, BTG3, CAMTA1, COX7B, COXFA4L3, EMILIN2, FAM89A, GATA1, GDE1, GDF7, GGPS1, HMG20A, IL10RB, IMPA2, KLF13, LY9, MAP3K10, NOP58, NUP37, OSR2, PIAS3, PLXDC2, PLXNB2, PODNL1, REEP4, SAMD13, SOX5, TAAR8, TMCC2, TRIM37, TTC39A, UBE3B, WAS, XPO5, ZC3H18

Column: 1476-4598-12-70-S6.xlsx-c2_all_v3_1_symbols_7ARACNE_FAe-Unnamed_861
Genes (43): ABHD6, AFAP1L1, ALDH18A1, APOE, ATP6V1F, CAPN9, CEPT1, CFL2, CLCF1, DDX55, DLG2, DNAAF3, DUSP15, GABBR2, GNG10, GPR101, GPR22, GRK3, H4C6, HNRNPL, HOXD13, HTN1, KIFAP3, KLC4, MAPK12, MFSD11, NPM1, PALM3, PI4K2B, POLR1F, PRPSAP2, RCL1, RPLP2, RTRAF, SELENOI, SLC29A2, STAMBPL1, STAT1, STIM1, TAS1R3, TMA16, UBL3, VPS37A

Column: 1476-4598-12-70-S6.xlsx-c2_all_v3_1_symbols_7ARACNE_FAe-Unnamed_862
Genes (40): ABRACL, ADGRE3, ALDH1B1, ANTXR1, APOC1, ATP23, CAND1, CBX5, CDV3, CEP15, CEP192, CHST8, DNAJB2, DNAJC18, DUSP11, DYNC1I1, FAABTP, FLVCR1, GAD2, HNRNPAB, LPL, LRRC8D, MAP3K14, MOCS2, MORN1, NCBP2, OR1A1, PCYOX1L, PNOC, POLD2, POLR2E, PRKAR1A, RNASEH2A, RPA1, RPS6KC1, SCML1, SDF4, SNX7, SRGN, UMODL1

Column: 1476-4598-12-70-S6.xlsx-c2_all_v3_1_symbols_7ARACNE_FAe-Unnamed_863
Genes (42): ADGRE2, AKIRIN1, ALDH5A1, ANKFN1, AP1G1, APOC2, ATP1B1, BMPR2, CDH4, CTR9, DIS3L2, DUSP4, EIF3D, ENO2, FAH, GHR, HERC6, KLF13, LRP6, LRRC37A2, MANSC1, MED17, MLF2, MPLKIP, MS4A1, NFIX, NIP7, OR1D4, PIMREG, PPP5C, PTPN5, RAD54L, RTCA, SLC27A2, SMARCA4, SOCS3, SORBS1, SPAG5, STX7, TMEM248, USP48, ZNF503

Column: 1476-4598-12-70-S6.xlsx-c2_all_v3_1_symbols_7ARACNE_FAe-Unnamed_864
Genes (42): ADSL, APEX2, ARHGAP45, ATXN10, CCNE1, CRNKL1, DNA2, DPYSL3, GLCCI1, GNAO1, HAND1, HDAC1, HR, IGFBP7, KLHL13, LEPROT, LONRF3, MAPT, MRPL45, NDUFS3, NEFL, NUP160, OR1D5, OR4F3, OR7A17, PNKD, POU3F2, PSMC5, PSME2, PTPRU, RELB, RIOX1, SCFD2, SHROOM3, SLC25A24, SLC25A32, SPRYD4, SRCIN1, SRP54, SYTL1, TOR4A, TRIB3

Column: 1476-4598-12-70-S6.xlsx-c2_all_v3_1_symbols_7ARACNE_FAe-Unnamed_865
Genes (41): ASIC2, ATP5ME, BLMH, CASP3, CLIC6, CYP27B1, CYP4F11, DCP1A, DKC1, DMRT3, ENTPD1, EXOC1, F13B, FOXF2, GNB1, GPR19, GTPBP2, H2BC17, IFI16, IKZF1, INHA, KCTD4, MSL1, MXD4, OR1E1, OSBPL11, PEAR1, PGM5, POU6F1, PPM1N, PRNP, PSMD4, RASL11B, RFC4, SLC4A7, TCP11L2, TUBA1A, UBA3, UBE2G2, USP11, ZNF436

Column: 1476-4598-12-70-S6.xlsx-c2_all_v3_1_symbols_7ARACNE_FAe-Unnamed_866
Genes (43): ALG6, ARHGAP42, BABAM2, CARNS1, CYTH2, DUSP23, EVI2A, FLCN, FYTTD1, GABRA6, GDE1, GOT1, H3C11, HMCES, HNRNPLL, HOXA13, HSPB8, IDUA, IRS1, LCP2, MFSD2A, MUL1, OR1E2, PDZD2, PLAAT1, PLPP6, POLQ, PQBP1, PRPF40A, PSMD12, RAB3A, RAMP1, RNF2, SIL1, SLITRK1, STK35, TFR2, TMED5, TXNDC12, UBE2M, VMP1, ZNF569, ZNF593

Column: 1476-4598-12-70-S6.xlsx-c2_all_v3_1_symbols_7ARACNE_FAe-Unnamed_867
Genes (40): ACTBL2, CDT1, CEP250, CTSV, DNER, DPY19L4, DTD2, FOXC2, GULP1, HAPLN4, IGFBPL1, KBTBD11, KLHL23, MICU2, MRPS18A, MYO18A, NCK2, NEDD9, NGDN, NHERF2, NOM1, OR1G1, OTX2, PDCD2L, PDGFB, PRIM1, PSMD9, PSTPIP1, PTMA, RMND5B, RNF5, SCLY, SGPP2, SULT2B1, TM7SF3, TMEM216, TNFAIP8, TNXB, VARS1, WTAP

Column: 1476-4598-12-70-S6.xlsx-c2_all_v3_1_symbols_7ARACNE_FAe-Unnamed_868
Genes (40): AKR1C1, ANXA4, BASP1, BCL6, BRIP1, CAPN1, CCDC14, CDC42EP5, CDK17, CDYL, CFAP43, COBLL1, DNM1L, DYNC2I2, EIF5, GALNT2, GDAP1, GPR83, GTPBP3, H4C3, HAT1, HHEX, HSDL2, LDHA, LRSAM1, LYZ, MEOX2, MYO5C, NUB1, OR2F2, OR3A3, SCLY, SGPP1, SLC1A3, SOX14, STT3B, TUBB3, UBE2C, USP4, ZNF676

Column: 1476-4598-12-70-S6.xlsx-c2_all_v3_1_symbols_7ARACNE_FAe-Unnamed_869
Genes (39): ASMTL, ATG12, BAG6, CAVIN2, CCDC136, CDC50A, CDCA7, CLDN7, CXCL11, CYP24A1, ENTR1, EPHB2, FBXL22, GART, GEN1, HCCS, KCNH1, LPCAT2, MLEC, MROH1, NFAT5, NPHS1, OBSCN, OLFML2B, PDGFRA, PRSS12, RAB8B, RACGAP1, SEPTIN7, SMIM20, SUPT6H, TOE1, TRMT44, TTYH2, UTRN, XPNPEP1, YME1L1, ZC3H12C, ZFAND3

Column: 1476-4598-12-70-S6.xlsx-c2_all_v3_1_symbols_7ARACNE_FAe-Unnamed_870
Genes (42): AEN, ALDH9A1, ATG3, CD3D, CD44, CISH, CLPS, COMMD6, COXFA4, CRHR1, CTTN, CUZD1, CYP4F22, DNAJB4, FOXJ1, FSAF1, H3-3B, HRAS, LRRC8D, MCOLN2, MDFI, MED22, MMD2, MOB3B, MRPS10, MRPS31, NADK, PHPT1, PIK3IP1, PTGES2, QRFPR, SHMT2, SLC16A2, SLC35F3, SPRTN, TAX1BP1, TBC1D4, TCEAL8, THRA, TIMM10B, TYROBP, VPS33A

Column: 1476-4598-12-70-S6.xlsx-c2_all_v3_1_symbols_7ARACNE_FAe-Unnamed_871
Genes (40): ACVR1B, ATOH8, B4GALT2, BRCA2, CD3E, COMP, CSKMT, CYB561D2, DTD2, DTL, ESRP2, FBXO9, GCH1, GID4, GMNN, NARS2, OGA, OR10H1, ORC2, PATZ1, PKN1, PMAIP1, PPP1R1B, PRPF6, RABEPK, RASGRP1, SAPCD1, SIGLEC1, SLCO2A1, SSR1, STX3, TCF21, TMED10, TNRC6B, TXNRD1, UBE2T, USP10, VPS26A, ZCCHC14, ZNF766

Column: 1476-4598-12-70-S6.xlsx-c2_all_v3_1_symbols_7ARACNE_FAe-Unnamed_872
Genes (42): ABAT, ALOX5AP, ANKRD12, AZIN1, BTBD17, CCT7, CD3G, CKS2, CYB5A, CYP2R1, EDN3, ESPN, ETS1, EXTL2, FAM53B, GIMAP7, GPR65, H3C11, HAND1, IL1RAPL1, MTFR1L, MYOD1, NCAPH, NDUFAF8, PCCB, PPP1R14A, PRDX1, PROK1, PRPS2, PRR15L, PTPN1, QDPR, RFNG, RNASEH1, SLC40A1, SLC9A2, SRF, SVIL, TEX30, TRPM4, YKT6, ZNF701

Column: 1476-4598-12-70-S6.xlsx-c2_all_v3_1_symbols_7ARACNE_FAe-Unnamed_873
Genes (41): ACSBG1, AIFM2, AKAP12, ALDH6A1, AP1S2, ASCL1, ATMIN, CD247, DEK, ECM1, EXT1, FAN1, FLT3, GART, GNAS, GOLT1B, GPR137B, HERC4, HNRNPD, KCTD8, KLF2, LRRN1, LTAP1, MCHR2, MKRN1, NBN, RASGRP1, RFC4, RNASEH2A, RPL5, SLAIN2, SLC16A1, SLITRK3, SPTLC2, TBC1D8, TDRD1, TGIF2, TMEM151A, XPO1, YIF1B, ZNF845

Column: 1476-4598-12-70-S6.xlsx-c2_all_v3_1_symbols_7ARACNE_FAe-Unnamed_874
Genes (41): ADGRE2, ALOX5AP, AMMECR1, BABAM2, CASR, CCDC196, CD4, COCH, ELOVL5, ERICH1, ETV2, GGN, GPR143, GSTT2, HDAC7, HNRNPM, HSBP1, IKBKB, ITM2B, L3HYPDH, LIM2, LRIG1, MOGS, MYLK4, NFATC3, NMD3, NOC3L, OCEL1, OTOP1, PABPC4L, PPIH, RNF14, RSPH10B2, SH3BP5L, SNAPC3, SPINT1, SUSD4, TSR1, TTYH2, WDR75, ZNF761

Column: 1476-4598-12-70-S6.xlsx-c2_all_v3_1_symbols_7ARACNE_FAe-Unnamed_875
Genes (41): ABHD2, ACER2, ADHFE1, ATP6V0E1, B4GALNT2, CIAPIN1, DHFR, DNAJA2, FAM117B, FAM89A, GINS1, H2AZ1, HADH, HTR1A, INTS12, IRF6, KIF9, KISS1R, KMT5C, NANOGNB, NUDT16L1, PARD6G, PCGF1, PNP, PSMB3, RASGRP1, RGS10, RINL, RPL6, SAYSD1, SCPEP1, SPSB4, SRSF10, SUSD4, TDG, TERT, TXLNB, ZC3HAV1, ZNF277, ZP3, ZSCAN10

Column: 1476-4598-12-70-S6.xlsx-c2_all_v3_1_symbols_7ARACNE_FAe-Unnamed_876
Genes (40): ADAMTS9, ADGRE3, ARHGAP28, ARHGEF40, CA1, CAPZA1, CEP135, CLIC2, DGAT2, DNAJC8, ECH1, EID2B, ENPP5, FAM162A, FGF10, GIT2, HS3ST1, ILF3, KISS1R, KLF4, KMT5C, LGALS3, NIFK, ONECUT1, RAPGEF2, RCC1, RPUSD4, RSPH3, SCCPDH, SLC16A5, SLC35E3, SPRY4, SRSF10, TIPARP, TRUB1, UBE2L6, VDR, WDR18, ZNF264, ZNF74

Column: 1476-4598-12-70-S6.xlsx-c2_all_v3_1_symbols_7ARACNE_FAe-Unnamed_877
Genes (41): ADAP2, AGO1, ANXA2R, ASCL4, C1orf21, CCNB1IP1, CCNP, CD8A, CDC50B, CHAF1A, CRTAC1, CRYBB3, EREG, GATB, GNL3, GPR65, HBEGF, HIBCH, HOXA3, KCND2, KDM2A, KLHL20, LIME1, MFGE8, MXD1, MYH11, NT5E, NTRK2, PABPC1, PMPCB, PNKP, PPM1G, SENP1, SLC38A5, SMC4, SPDL1, SPR, STAM, TMBIM1, ZC3H4, ZNF805

Column: 1476-4598-12-70-S6.xlsx-c2_all_v3_1_symbols_7ARACNE_FAe-Unnamed_878
Genes (40): ABCC9, ABHD6, ABI1, ACVR1, AHR, APBB2, ATOX1, CEP170, COL4A4, COMMD10, CYP2A6, EIF4EBP2, ENTPD1, F7, FST, GALR3, GRIK1, IGFBPL1, INTS12, LARP4, LOXL1, MOB1A, MRRF, MSI2, NRG2, NUP43, PBRM1, PCBP4, PLAUR, PM20D2, PRKRIP1, PRRT3, PSMD10, R3HCC1, RPS6KA5, ST3GAL1, SUMO2, SYNGR1, TRIB3, ZNF304

Column: 1476-4598-12-70-S6.xlsx-c2_all_v3_1_symbols_7ARACNE_FAe-Unnamed_879
Genes (42): ADAMTS8, ASB16, ASF1B, BARHL2, BRD2, CFP, CHAC1, CNTRL, CORO6, CS, CSRNP3, CYP26C1, ELAVL3, FGFBP3, KBTBD6, MAN2C1, MED20, MEIOB, MSL1, NOC2L, NPB, ORC6, OXCT2, P2RX2, P2RX4, PIK3R3, POU2F2, PSMD6, PSMD7, RBMX2, SLC22A3, SLC25A42, SMC4, SMIM8, TCF20, TMCO4, TMEM200B, TNFSF13, TSNAX, UMPS, ZNF547, ZNF641

Column: 1476-4598-12-70-S6.xlsx-c2_all_v3_1_symbols_7ARACNE_FAe-Unnamed_880
Genes (42): BARX2, CCL2, CD2BP2, CD8B, CDC16, CETN3, COMMD10, DGKE, DHX33, DLG5, DONSON, EIF4B, FAM162A, FAM193A, G6PD, GRK6, HLA-C, ID3, LGALS4, LTAP1, MATCAP1, METTL9, NAA25, NBAS, NFKB1, NUP88, PARK7, PAX1, PLAC9, PROSER2, PSG8, PSME3, RBBP8NL, RBFA, RPS26, RTCA, SHANK2, SLC29A4, SPTBN1, UPP1, ZFPM1, ZNF749

Column: 1476-4598-12-70-S6.xlsx-c2_all_v3_1_symbols_7ARACNE_FAe-Unnamed_881
Genes (41): ARMC6, ARMC7, ATP5MC1, ATP6V1F, BRD1, BUB3, C1orf198, CDH8, CLIC1, CPD, DGKD, DUSP26, FOS, IL7, ITGB3BP, JRKL, KICS2, KMT5B, LAMB1, LTBP3, MAPKAPK2, NOLC1, OSBP2, PIK3C2G, POGLUT3, PSG6, QSOX1, RCBTB2, SACS, SLC22A4, SMAD6, SMARCA2, SSR2, SYVN1, TBX22, TNPO3, TPST2, USP6NL, VPS39, ZIC3, ZNF134

Column: 1476-4598-12-70-S6.xlsx-c2_all_v3_1_symbols_7ARACNE_FAe-Unnamed_882
Genes (42): ACOT11, ADAT1, APC2, ATP5F1B, CD14, COIL, EID1, FAM171A1, FETUB, FOXE3, FXYD7, GDF6, GSDMD, IVNS1ABP, KIF23, KPNA3, LAIR1, MANSC1, MTIF2, NPM3, NTSR2, PGAP4, PHC2, PHLDB3, PPP2R5C, PSEN2, RAB18, RGS8, RNASET2, SGK2, SLC25A30, SLC30A8, SLF2, SOX12, TBC1D15, TFRC, TM4SF1, TMCO6, TRAM1, UBE3A, ZNF211, ZNF692

Column: 1476-4598-12-70-S6.xlsx-c2_all_v3_1_symbols_7ARACNE_FAe-Unnamed_883
Genes (42): ABHD11, ACSL1, BACH2, C9orf72, CDC7, CEP152, CFL2, CHD1, CKM, DYDC1, EML1, FAM163A, FBXL4, FRMPD4, HOXD3, HSP90B1, KANK3, KBTBD2, KCNK5, KIF1A, LPXN, LSM7, LTN1, MIA, NAB2, OR6A2, PRKACB, PTGIR, RANBP9, RRS1, RTF2, SETD2, SNX1, SORCS2, SPATA13, TEX2, THAP8, TMPRSS4, TNFSF4, UBE2Q2, ZNF765, ZNF776

Column: 1476-4598-12-70-S6.xlsx-c2_all_v3_1_symbols_7ARACNE_FAe-Unnamed_884
Genes (37): ABCB10, ANXA2, ARPP21, BATF3, CD19, CDC45, CYP4X1, DEPDC1, FN1, FRZB, FUT9, GGH, GPR4, HEY2, ITM2A, LSM1, MOS, MRAS, MXD3, NEXMIF, NUP62, PLAAT3, PLTP, RAB11FIP5, RASGRF1, RGS20, RPGRIP1L, RPS3, RREB1, SAFB, SCYL2, STEAP4, THBD, TOLLIP, TPRN, TTC12, ZNF586

Column: 1476-4598-12-70-S6.xlsx-c2_all_v3_1_symbols_7ARACNE_FAe-Unnamed_885
Genes (39): ACAN, ADRA1A, ANKS6, ANLN, CDIPT, CLIP3, DCDC2B, DDAH2, DNAJB14, DVL2, EXOSC2, FARSB, FBXO46, HMGN3, IBTK, ILF2, KLK10, MECR, MTPN, NPFF, OR2T35, POLD3, PPP6R1, PTTG1, RIGI, S1PR5, SF3B6, SHH, SHROOM3, SNX30, SYCP2, THEM5, TRIP12, UBE2G2, UNC5A, WDR4, YBX1, ZBTB46, ZNF274

Column: 1476-4598-12-70-S6.xlsx-c2_all_v3_1_symbols_7ARACNE_FAe-Unnamed_886
Genes (37): ADRA1D, ALKBH2, AMN, ANKRD36B, AXL, CAPN15, CCDC80, CD70, COL2A1, GSTO1, HGH1, IDO1, LAMP2, LIF, LIFR, MAN1A1, MAP2K7, MAT2B, ME2, MRPL23, MYO1B, NUF2, PDE8B, PHF8, RNF135, SCIN, SHC3, SIX5, SNAPIN, SNED1, SRPK2, TCEA1, TMEM126B, UBE4A, XRCC4, ZFAND6, ZMIZ1

Column: 1476-4598-12-70-S6.xlsx-c2_all_v3_1_symbols_7ARACNE_FAe-Unnamed_887
Genes (39): ACY3, ADRA1D, BRIX1, BSG, BSPH1, CACNA1D, CFAP300, DCTN3, DIXDC1, DMKN, DTNBP1, EBF4, FBXO44, GATA4, H1-2, HPRT1, ITGA8, KLHL3, LHX2, MT2A, MXRA7, NPC1, PDE4A, PLB1, PLTP, PTCH2, SCAI, SH2D4A, SHFL, SLC15A1, SLC25A51, SMIM5, TICAM1, TMEM71, UBE2E2, USP21, ZC2HC1A, ZNF609, ZNF862

Column: 1476-4598-12-70-S6.xlsx-c2_all_v3_1_symbols_7ARACNE_FAe-Unnamed_888
Genes (37): AAR2, ACSL5, ALDH3B1, ASF1A, CD48, CFL1, CNTROB, DAPK2, DDX39A, DIXDC1, EML5, FABP1, GADD45GIP1, HLA-F, HOXD13, IFIT3, IRF2BP2, KIF3B, LAYN, LYZL4, MZT2A, PEX1, PLA2G4C, RBMXL1, RBMY1B, S1PR4, SERTAD1, SESN1, SMARCC1, SRRD, SUCNR1, TEFM, TENT4B, TNFSF14, TOR1A, ULK1, XBP1

Column: 1476-4598-12-70-S6.xlsx-c2_all_v3_1_symbols_7ARACNE_FAe-Unnamed_889
Genes (37): ADAMTS18, ADIPOR1, ARL6IP6, CD28, CDC25A, CLIC4, CLIP1, CRAT, CXCL14, CYCS, DENND3, ERAP1, GABRB2, HIGD2A, HR, IFI30, IMP4, INSR, MIF, NOC2L, ODAD1, OXT, PABIR1, PACSIN2, PGR, PLIN3, PRR11, PYY, RCHY1, RGS11, RIPK4, RPL18, SCYL3, SLC35F3, TPGS2, TRIM25, TSLP

Column: 1476-4598-12-70-S6.xlsx-c2_all_v3_1_symbols_7ARACNE_FAe-Unnamed_890
Genes (37): ALG14, ATOSA, ATP5MF, CACNA1B, CD40, CEP55, CHML, COL10A1, COL4A5, CXCL14, EFNA5, EHD1, ERGIC1, GRAP2, HOXD3, IFNAR1, INSIG1, KCNC4, LMTK3, MED22, MS4A6A, MYBBP1A, OR7G3, PTGS1, RASA2, RGS9, RIOK2, RPL27, SH3GLB2, SLC12A5, SLC16A3, SLC25A24, SPEF1, TERF1, TNIP3, TXNL4A, WBP11

Column: 1476-4598-12-70-S6.xlsx-c2_all_v3_1_symbols_7ARACNE_FAe-Unnamed_891
Genes (37): ARHGAP19, BCR, BTG3, CD80, CDH20, CUL5, CXCL16, DCK, DGKA, DQX1, EIF4ENIF1, F2R, FLI1, GALR2, GAPDH, HNRNPC, IKZF4, INPP5D, IPO7, KPNA3, MAMSTR, MTSS1, NASP, OSBPL6, PBX2, PDPK1, PLEC, PLP2, SKAP2, STK36, SYNJ1, TBX5, TLX1, UBE2J1, WIPF1, ZNF699, ZP1

Column: 1476-4598-12-70-S6.xlsx-c2_all_v3_1_symbols_7ARACNE_FAe-Unnamed_892
Genes (38): ACBD5, APLN, ATP1A3, C12orf60, CD86, CPXM2, CXCL14, EDEM1, EPS8L3, FGD6, FOXP4, GTF3C5, HCAR3, IFI30, IFT74, ING3, KLK8, LHX8, MAB21L3, MOB3C, NPM1, ODR4, PDE4D, PIBF1, PKN1, RASIP1, SLC17A9, SLC5A1, SMARCA2, SOX17, SPNS3, SSNA1, SUMO1, TFB1M, THRA, ZBTB46, ZNF101, ZNF266

Column: 1476-4598-12-70-S6.xlsx-c2_all_v3_1_symbols_7ARACNE_FAe-Unnamed_893
Genes (38): ADSL, AIM2, AJAP1, ALYREF, ARFRP1, ARHGAP12, ARSF, ASCC2, ATP6V0C, BRCA1, CCK, CCNI, CYGB, DLX3, DSN1, DUOXA2, ENTREP3, FANCD2OS, GNA14, GPC4, GPR146, HSD17B6, KIRREL3, MFSD8, NIT2, PDCD11, PTPN18, RNF166, RPLP2, SEC24D, SLC2A1, ST3GAL3, SUMO2, TEAD2, TMPRSS11B, TXNDC17, ZBTB34, ZNF426

Column: 1476-4598-12-70-S6.xlsx-c2_all_v3_1_symbols_7ARACNE_FAe-Unnamed_894
Genes (39): ARL17A, ATP2B1, BARHL2, CCKAR, CD8A, COPS4, DCPH1, DEFB107A, DNAJB9, DYNLT1, ECT2, F2R, FGF7, HMGB2, IL15RA, LHX2, LY86, MYC, NONO, NUP50, PACRGL, PLA2G4A, POU2F1, PPP1CA, PPP1R3C, PRRC2C, PTP4A1, RASSF8, RPS6KA3, RRP7A, SLC17A7, TIMM8B, TIPARP, TPRKB, UACA, VPS26A, WNT10A, ZNF121, ZZZ3

Column: 1476-4598-12-70-S6.xlsx-c2_all_v3_1_symbols_7ARACNE_FAe-Unnamed_895
Genes (36): ABCB10, ALDH4A1, ALG3, CCKBR, CD34, CDK10, CDK18, DCLRE1C, DHX38, EGFLAM, EMP3, FAM117A, FN3K, GLOD4, KAZN, KIF5B, MTHFD2L, NCAPD2, NDC80, NOVA2, OR2A7, PODN, PRADC1, PROP1, PTPRZ1, RAC1, SAE1, SCAPER, TNIP2, TOP2B, TRIM31, U2AF1, UBE2G1, UCHL3, UQCRFS1, ZNF561

Column: 1476-4598-12-70-S6.xlsx-c2_all_v3_1_symbols_7ARACNE_FAe-Unnamed_896
Genes (36): ADGRL3, ANGPTL6, AP3S1, ATP6V0B, CCDC126, CCDC18, CNOT7, DDOST, DUSP8, EIF4E2, ELOVL7, FGF11, FKBP1A, FOXD1, GMEB2, H2AJ, ISOC1, KAT6A, KCTD12, LRRFIP2, MACROH2A1, MUC13, MYOM1, PER1, PIK3CG, PPIL3, RNMT, SLC35F2, SLCO2A1, TGFBRAP1, TIMELESS, TMT1A, TSKS, UCN, WNT3A, ZNF562

Column: 1476-4598-12-70-S6.xlsx-c2_all_v3_1_symbols_7ARACNE_FAe-Unnamed_897
Genes (38): ALDOC, ARID4A, ARL10, ARMCX3, ATG5, BEND3, CAB39, CAPRIN2, CDC14B, CSMD2, CSNK1G3, DEGS1, ELANE, EMC10, FGD3, FKBP11, FZD8, GPSM2, HLX, HMBOX1, HS3ST3A1, IKBIP, KDM5A, LRRC14, MAEA, MOB1A, MT1B, N4BP3, OR10Q1, RNF166, SLC66A1, SPC24, SPTLC2, SYT2, TARBP1, THOP1, UST, ZNF146

Column: 1476-4598-12-70-S6.xlsx-c2_all_v3_1_symbols_7ARACNE_FAe-Unnamed_898
Genes (35): ALPK3, AMZ2, ASPDH, ATP10D, BFSP1, CD36, CRLF1, CSF3, EPHX1, GAD1, HK2, KALRN, KCNJ3, KIAA1143, KIFC2, KMT2E, MEST, MYBPH, NIPAL4, PLAAT3, PLXDC1, POU3F2, RBM6, RGS7, RPLP0, S100A11, SIAE, SLC6A3, SMYD2, TAOK2, TMEM147, TMEM205, TTC38, USP9X, ZNF234

Column: 1476-4598-12-70-S6.xlsx-c2_all_v3_1_symbols_7ARACNE_FAe-Unnamed_899
Genes (36): ALDH6A1, CA2, CD9, CHMP5, CNBP, CPAP, DCAF1, DRAM1, F2RL3, FEN1, FLAD1, GALNT14, GET1, GNL2, H4C3, IL4, ISYNA1, ITPR1, KLHL18, KLK15, KRT14, LY6H, MBNL1, MYF6, OCEL1, OR6X1, PSMF1, RAB38, RPLP1, SLFN12L, SNCA, SPR, SRPK2, TUBGCP3, WEE1, ZNF823

Column: 1476-4598-12-70-S6.xlsx-c2_all_v3_1_symbols_7ARACNE_FAe-Unnamed_900
Genes (36): ARMC8, CASP3, CCDC6, CCN4, CLN8, DLX1, DNPH1, FEZ2, GNB3, GUCY2D, HDAC5, HEXA, HJURP, HOXB7, KATNBL1, KCNA3, KHDRBS1, KIF23, KLK13, LAMP2, MBNL2, MYT1L, NCOA6, OCRL, PNP, PTPRZ1, PUM1, RARA, RDH13, REC8, RPAIN, SHE, SKA3, TAAR5, TGFBR2, ZNF625

Column: 1476-4598-12-70-S6.xlsx-c2_all_v3_1_symbols_7ARACNE_FAe-Unnamed_901
Genes (35): ADAR, ARHGEF1, ARK2N, CPSF1, CTU1, DYNC2LI1, EEF1A2, EIF4E3, EIF4EBP1, HACE1, HS6ST3, IGFBP3, KPNB1, MARCHF3, MCHR2, MEF2C, NPEPPS, NR1H3, PRAMEF10, PRRT3, PTPRE, RALGDS, RASSF1, RNPEP, SCARB1, SDCBP2, SLC25A43, SLC4A7, STC2, TAF13, TCHP, TMEM175, TTC5, UBQLN1, ZNF799

Column: 1476-4598-12-70-S6.xlsx-c2_all_v3_1_symbols_7ARACNE_FAe-Unnamed_902
Genes (33): BNC2, C3orf80, CAMKK2, CD40, CKAP2L, CNBP, CPT1A, DDX5, DGKI, DMD, EIF4EBP2, FAM13B, HAUS4, ILDR2, LIM2, LY6E, LYPD1, MAP2K5, MICU2, MT1H, MT1M, MUC13, PNMA1, POLE3, PTGER2, RAB4A, RBMY1J, RSRC1, SLC25A42, TIPARP, ZBTB22, ZC3H7A, ZNF443

Column: 1476-4598-12-70-S6.xlsx-c2_all_v3_1_symbols_7ARACNE_FAe-Unnamed_903
Genes (35): AQP5, ATP5MC2, CCDC92, CD200R1, CD40LG, CD44, CDC6, CHST3, CNNM2, CYP24A1, DNA2, HSPE1, LPAR2, MBD6, MED12, NCAPG2, NUCKS1, P2RX4, RAB34, RBM47, RRP15, SIGLEC5, SUPV3L1, SVIL, TARS1, TM2D2, TMED7, TMEM39A, TNC, UBE2I, UGGT1, VASP, VKORC1L1, ZIC1, ZNF490

Column: 1476-4598-12-70-S6.xlsx-c2_all_v3_1_symbols_7ARACNE_FAe-Unnamed_904
Genes (37): ALG9, ARHGEF2, CACNA2D1, CD44, CD48, CIRSR, CUEDC2, DNAJB4, DNASE2, FANCI, GALNT2, GMFG, H2BC26, HAS1, HNRNPDL, HSF4, LYPLAL1, MCM10, MMACHC, NFYC, OSBPL6, OVOL1, P2RX7, PHTF2, PPARGC1B, PRRT1, PRSS27, PRTN3, SCNN1A, SDC2, SLC25A21, SLC46A2, STK24, SYPL1, TP53I3, TUBA8, ZCCHC7

Column: 1476-4598-12-70-S6.xlsx-c2_all_v3_1_symbols_7ARACNE_FAe-Unnamed_905
Genes (37): ABCA7, ABCC4, CISD1, CRYAB, CWC27, DDX39B, EPHA5, FASN, GJA8, GPC3, GRIPAP1, HPCAL4, IL18, IL2RG, ITGA5, JUN, KLHL5, LYST, MED27, MTDH, NKX6-1, NRP2, NUP155, PLEKHB1, PRKACA, PRKCH, PTRH2, RANBP3, SP3, SSX2IP, STAT5B, TAAR2, TTLL10, USB1, VAT1, WBP11, ZNF415

Column: 1476-4598-12-70-S6.xlsx-c2_all_v3_1_symbols_7ARACNE_FAe-Unnamed_906
Genes (37): ACSBG1, ACTN2, APCDD1, ARHGEF4, BCAT1, CRKL, CSF2RB, CSTF1, DEAF1, EIF5, ERLEC1, ETF1, ETNK1, EXTL2, FEZF2, GEMIN4, GH1, GPR55, HCN4, INSIG2, ISYNA1, KCNK13, MAPT, OR2Y1, PARVB, PITPNM1, PLOD2, RAB3IP, RPA3, SCIN, SDF2L1, SEC24C, SET, SOX18, UQCC5, ZFAND6, ZNF677

Column: 1476-4598-12-70-S6.xlsx-c2_all_v3_1_symbols_7ARACNE_FAe-Unnamed_907
Genes (35): ANXA3, ARHGAP28, B3GNT5, CACNB1, CDYL, CERS5, CFAP300, COPS4, COX6C, CSRP3, CTNNB1, DAPP1, DDX55, E2F1, HCRTR1, HIVEP3, HNRNPA2B1, IDH3A, IMP4, ISG15, KIRREL3, LONRF1, MAP3K1, NLRP12, PIGZ, PITX2, PKP1, PLA2G15, PTPN7, RBM6, RECK, RPA3, S1PR2, SKP2, ZNF506

Column: 1476-4598-12-70-S6.xlsx-c2_all_v3_1_symbols_7ARACNE_FAe-Unnamed_908
Genes (36): CAMK2D, CGB8, CGGBP1, CLSTN2, GANC, GLP2R, GPANK1, GPT, GUSB, HBP1, HDAC9, IKBKE, KDM2A, LARP4B, LILRB5, MRPL36, NFE2L3, NOC4L, NUP62, OBSCN, PPIC, PRDX5, PRDX6, PTPRN2, RBPMS2, RCN1, RPA3, SLC35F6, SLC9D1, SNU13, TENT5A, TSLP, UBE2S, ZC3H12A, ZNF235, ZNF682

Column: 1476-4598-12-70-S6.xlsx-c2_all_v3_1_symbols_7ARACNE_FAe-Unnamed_909
Genes (37): ACOT7, ANTKMT, APAF1, APOA2, ARL6IP6, CEP89, CHAF1A, CMTM3, COL9A2, COX11, CRACR2B, DCC, DZIP3, EML5, ERICH1, FAM110D, FEZ1, GTF2H3, IKBIP, ILF2, KIF2C, L3MBTL2, LAPTM4B, LARP4, NPR1, OPN4, OSGIN1, PA2G4, PRKCE, PXK, RALGAPA1, RDH13, S100A6, TBC1D12, TCIRG1, UTP15, YTHDF3

Column: 1476-4598-12-70-S6.xlsx-c2_all_v3_1_symbols_7ARACNE_FAe-Unnamed_910
Genes (34): BDNF, CCDC60, CCR1, CPSF6, CSF1, DCLRE1A, DDX50, DHX29, FOXP1, GARIN5B, GNG8, GRWD1, KAT6A, KLK10, LRRC73, MMP13, MYL4, N4BP2, NEK6, NOTCH2, NUP93, PCGF5, PCSK1N, PDSS2, PRODH2, RAD51C, RNF11, RNF121, RPRML, RSRP1, SDHC, SMC4, ST3GAL2, STAR

Column: 1476-4598-12-70-S6.xlsx-c2_all_v3_1_symbols_7ARACNE_FAe-Unnamed_911
Genes (34): ARHGEF6, BPHL, CCN1, CFAP47, COLEC12, CREB3L4, CUL1, GPR157, HPS6, NDUFB10, NFKBIE, NXN, OAZ2, PLAUR, PLXNC1, PNP, POP1, SEMA4G, SERTAD2, SF3B1, SHISA7, SLC22A4, SLC30A3, STAU1, TAF5L, TAP2, TBC1D4, TCTN3, TELO2, TESK1, TIPARP, UBE3C, ZNF260, ZNF75D

Column: 1476-4598-12-70-S6.xlsx-c2_all_v3_1_symbols_7ARACNE_FAe-Unnamed_912
Genes (36): C17orf100, CBY1, CD74, DHX33, DSC3, ENAH, ENTPD3, EPB41L3, ERMP1, ERRFI1, HSPBAP1, IDH3B, KLHL36, LMX1B, MRPL17, MTF2, NEUROD1, NGLY1, NUP107, PHF19, PIP5K1A, POLR3D, RNF141, ROCK2, SAP30BP, SLC10A1, SLC15A3, SLC35F2, SLK, SNRNP25, ST14, TMEM268, VOPP1, VWA5A, ZNF529, ZNF579

Column: 1476-4598-12-70-S6.xlsx-c2_all_v3_1_symbols_7ARACNE_FAe-Unnamed_913
Genes (36): ABCC5, ALOX5, AMPD1, ARID5B, C1S, CD79A, DHX16, DLEC1, EHD1, EIF3I, EP400, GABBR2, GM2A, INA, KCNJ15, LEPR, LRRC20, METAP1D, MLLT11, MRPL16, MXD1, NKX2-3, NLRP9, PAGE5, PLEKHA3, PTPN18, RP2, SLFN12, SPEN, SYNCRIP, TBX1, TFDP1, UFSP1, VASH2, YIPF3, ZNF585A

Column: 1476-4598-12-70-S6.xlsx-c2_all_v3_1_symbols_7ARACNE_FAe-Unnamed_914
Genes (36): AGPS, ARHGEF9, ATP1A3, BCAM, BCAN, CATSPER2, DCAF1, DDX50, DOCK3, DUXA, EIF2S3, FASTKD2, FGR, GPR150, KCNAB3, MRPS25, NOPCHAP1, NOTCH4, PAX8, PLG, RGS6, RPA3, SERTAD3, SFRP4, SMURF2, SNW1, SP6, TNR, TOPORS, TOX2, UBE2S, USE1, USP9Y, XIRP2, ZNF521, ZNF544

Column: 1476-4598-12-70-S6.xlsx-c2_all_v3_1_symbols_7ARACNE_FAe-Unnamed_915
Genes (35): AATF, AOC2, BLVRB, CD3E, CD79B, DIPK1A, DNAJC12, EXD2, EZH2, FECH, GMDS, GNA14, GPSM2, HADHB, HSPD1, INSRR, KIAA0930, LACTB2, LEPR, LIMD2, MAP3K13, MASP1, METTL27, MSRB2, MVK, NEMP1, NRAS, PHC1, PROK2, PRPS1, PVALB, RASEF, SACK1D, TRIM36, ZNF550

Column: 1476-4598-12-70-S6.xlsx-c2_all_v3_1_symbols_7ARACNE_FAe-Unnamed_916
Genes (35): ACAN, CACNB3, CARD10, CD81, CHN2, CKLF, CPT1A, CYP2A7, EFCAB10, EHHADH, ELF1, FILIP1L, GMCL1, HADHA, IL24, KCTD1, MGAT2, MTURN, MYO10, OGFOD2, PARPBP, PCDH7, RPS20, RTL4, S100A12, SERPINA5, SLC25A45, SLF1, SRSF3, SSBP1, TJP2, TM9SF3, TSLIG3A, VRK3, ZNF497

Column: 1476-4598-12-70-S6.xlsx-c2_all_v3_1_symbols_7ARACNE_FAe-Unnamed_917
Genes (34): ABCB7, ACO2, ACY1, ALKBH4, ARHGEF11, ATP6AP2, BCL2, CACNA2D1, EFHC1, EIF4A3, FABP5, FABP7, FBXO3, GSTP1, HIVEP1, MAP6D1, MARCHF6, NCK1, NKRF, NKTR, PKIA, PYGB, RABAC1, RALGDS, RBM27, RXRA, SOX7, ST8SIA2, SULF1, TJAP1, TMX3, VMA21, ZNF574, ZNF837

Column: 1476-4598-12-70-S6.xlsx-c2_all_v3_1_symbols_7ARACNE_FAe-Unnamed_918
Genes (32): ACAT1, ARHGEF17, C19orf33, C1orf94, CALHM2, CDKN1A, CSMD1, DNAJB1, EHBP1, ENOPH1, ERF, FOXL2, HTRA4, INTS6, KEAP1, MAT1A, NF2, PALB2, PCID2, PIH1D2, PIP4P2, PPP3CA, PSMB8, PTGR2, PTPRT, RIPOR2, SRPRA, TAF5, UBR7, WWTR1, ZBTB45, ZIC2

Column: 1476-4598-12-70-S6.xlsx-c2_all_v3_1_symbols_7ARACNE_FAe-Unnamed_919
Genes (35): ADI1, AGRN, CARTPT, CDK1, CGREF1, DNMT3B, DPH2, DPYSL3, ERCC2, FKBP1B, FOLR1, FOXP1, GPR88, JCHAIN, KIR2DS2, LPL, MEIG1, NKD1, NUP58, NUP88, PANK1, PCBD2, PHGDH, PPP1R11, PRMT5, PSG5, QTMAN, SLC14A1, STAB1, TMEM268, TP73, VAMP4, WDR4, ZNF24, ZNF592

Column: 1476-4598-12-70-S6.xlsx-c2_all_v3_1_symbols_7ARACNE_FAe-Unnamed_920
Genes (34): ACAD8, AGPAT1, CDK11A, CDK14, CDK16, CEBPA, CNOT9, CUL7, ENOPH1, EPHA7, FBXO10, GAA, H2AC20, HSPD1, KIR2DL5A, LDLRAD3, LIAS, LUC7L, MCF2L, MS4A3, NPM1, P2RY14, PAX9, PPP1R13B, PROX1, RFTN1, SERPINB8, SLC9C2, ST13, TK1, VIM, ZNF229, ZNF234, ZNF280C

Column: 1476-4598-12-70-S6.xlsx-c2_all_v3_1_symbols_7ARACNE_FAe-Unnamed_921
Genes (34): AHRR, ATP6V0C, CA11, CACNA1A, CCSAP, CDC42, CDK1, CGB7, CLOCK, CLTRN, FRMD8, GBP2, GINS2, GMPR, GPRC5C, KIR2DS1, LPL, LTBP2, MNS1, NPM1, PFKP, PRCP, RAB10, RELB, RNF38, RPL36AL, RPS10, SLC2A9, SLC35B1, SMAP2, SVEP1, TAGLN2, TMEM252, TRIM13

Column: 1476-4598-12-70-S6.xlsx-c2_all_v3_1_symbols_7ARACNE_FAe-Unnamed_922
Genes (34): ALLC, ASB9, ASPRV1, CA13, CCK, CYP2E1, DNAAF2, DYNC1I1, GAB2, GFPT2, GIPC1, GREB1L, GRIN2D, KANK2, KLK5, LARP4B, LCP2, LRRK1, MAN2C1, NOTCH4, NRG1, NUCLEOLIN, PDCD11, PFKP, PLEK2, RBM28, RIC8B, RPL36AL, SNRNP25, SNX3, SPAG7, TAF11, TMEM53, ZC3H7B

Column: 1476-4598-12-70-S6.xlsx-c2_all_v3_1_symbols_7ARACNE_FAe-Unnamed_923
Genes (32): ATF3, ATP1B1, CCNE2, CLASP1, CLP1, DLX3, EXOC5, GPC3, GRHL1, GYG1, HNRNPA1, HOXB3, IFI16, IFITM1, KLK7, LHCGR, MAL, NID1, PLAT, POLM, POLR2J3, PSMD6, RETREG3, SATB1, SRCAP, STMN2, TCOF1, TPP2, TRAIP, TWF2, USP27X, UVRAG

Column: 1476-4598-12-70-S6.xlsx-c2_all_v3_1_symbols_7ARACNE_FAe-Unnamed_924
Genes (33): BEX3, CCT5, CDC42EP4, DCAF13, DDB2, DRAP1, EIF3A, ESM1, GCH1, GLCE, HOMER1, HPCAL1, HSPB8, KIF16B, KLK8, MUC13, NEUROG3, NMT2, NR2F2, PHB1, PJA2, POC1B, PPAN, REEP2, RIMKLA, SCMH1, SLAMF7, SOX2, SYTL2, TNF, USP2, UTRN, XBP1

Column: 1476-4598-12-70-S6.xlsx-c2_all_v3_1_symbols_7ARACNE_FAe-Unnamed_925
Genes (34): ARPC1A, BMPR1A, CIDEA, CORO2A, CYP27B1, DLGAP5, ECH1, FBL, GPR183, HTR2C, KCNF1, KIF4A, KLHL12, KLK9, LEMD1, MCAM, NBN, NPC1, OR10J5, PADI2, PCK2, PPAT, PPT2, PTP4A3, RPL7, SEC24D, SRP19, THRAP3, TIPE1, TNS4, UBE2R2, USP16, VIPAS39, VSNL1
